Paper: PMC10039902
Gene lists read by software from the paper's tables and supplementary files (Rummagene). Names were converted to human gene symbols, whatever the organism studied; row order is not kept.

Column: 41467_2023_37092_MOESM7_ESM.xlsx-Tabelle1-Genes
Caption: next generation sequencing on a total of 80 tumors from all three classes (Fig. **3**)  Supplementary Data 3
Genes (191): BRCA2 KCNK12 NF2 AKT2 PRKCA UQCC5 TSC1 SMARCA4 ZIC4 TERT TP53 BRAF BAP1 FGFR2 NOTCH1 PTPN11 H3C3 AIP FUBP1 TBR1 POLD1 KLK1 ALK FBXW7 JAK3 PIK3CA HTRA1 CSF1R CDKN2A PMS2 ATRX EPAS1 SMARCD1 FOXO3 SMARCE1 CDK6 KMT2C MRE11 KLF4 PTPMT1 ATXN1L CIC CHD7 KMT2D KMT2B AKT1 ERBB2 NRAS EZHIP ARID1B ABL1 CTNNB1 DDX3X PPL SMARCA2 CHEK2 PTCH1 MDM4 CDKN2C PCDH8 AKT3 KBTBD4 MDM2 PRKAR1A DGCR8 PIK3R1 PTEN NDRG2 CCND2 ZIC1 NF1 DAXX EED PLCH1 MEN1 PIK3C2G SETD2 KIT GNAS MYBL1 MYB PTCH2 PIK3C2B EGFR SMARCD2 ASXL1 IDH2 CDK4 MLH1 LZTR1 GNA11 RELA ARID2 H2AX EIF1AX SF3B1 TSPAN31 RAD50 SRP19 LDB1 IDO2 RBPJ CTDNEP1 SMARCB1 CDH1 LRRFIP2 COL2A1 ZMYM3 FGFR3 GPR161 PDGFRA RET STAG2 NAB2 DROSHA MET BRCA1 HNF1A MPL PIK3R2 FGFR4 RAF1 HRAS RB1 PAX6 MGMT MSH2 SUFU ACVR1 BCOR ATXN1 JAK2 EZH2 CCND1 ATM MTOR GABRA6 SMARCD3 DDR1 NDUFS3 ARID1A POLE PHOX2B H3C2 KDR MYL1 PLXNB1 FLT3 SUZ12 HDAC2 TRAF7 PIK3CG IDH1 BRPF1 KRAS AIFM3 MSH6 BRPF3 ESR1 APC PBRM1 SMAD4 NBN CREBBP YAP1 SH3PXD2A MN1 ATR PPM1D MYCN TCF4 FGFR1 NTRK2 GNAQ SPRED1 IST1 SDCCAG8 H3-3A TSC2 VHL PALB2 FOXR2 SMO KDM6A STAT6 D2HGDH GSE1 MYC DICER1 ROS1 H3-3B

Column: 41467_2023_37092_MOESM8_ESM.xlsx-Tabelle1-Gene
Caption: 80 tumors from all three classes (Fig. 3f, Supplementary Data 3, and Supplementary Data **4**)  Supplementary Data 4
Genes (113): DDR1 NBN MGMT IDH2 ATRX FGFR3 HDAC2 CDK4 ATR KDR CTNNB1 DICER1 CREBBP SERPIND1 NF1 SMO PTCH1 FGFR1 PDGFRA PTCH2 EGFR HNF1A RB1 BRCA2 BRPF1 TP53 NRAS SMARCA2 KIT MET FLT3 GNAS CIC KLF4 FUBP1 MRE11 MYL1 CDH1 ASXL1 STAG2 TCF4 MLH1 RET CHD7 APC RELA MYC DAXX NTRK2 ARID1A ARID1B MYBL1 FBXW7 PIK3CA TSC2 SF3B1 KMT2D AKT1 PIK3C2G MDM4 LZTR1 PIK3C2B CDKN2C JAK2 IDH1 POLE ALK PALB2 AKT2 ESR1 SUZ12 NDRG2 MSH6 PCDH8 BCOR BRPF3 FGFR4 RAD50 BRAF KMT2B CSF1R BRCA1 PHOX2B DROSHA SETD2 MYB IDO2 ATXN1L SH3PXD2A PPM1D PTPN11 DGCR8 ARID2 NOTCH1 PLXNB1 GSE1 KRAS SUFU POLD1 ATM MYCN PLCH1 SMARCA4 CDKN2A MTOR ABL1 NOTCH2 MSH2 PPL PIK3R2 FREM2 CCND1 KMT2C
